Source: Rummagene, which extracts columns of genes from supplementary tables. Genes are given as human symbols even where the study used another organism, and not in the table's order.

Genes (5): UGT1A1, CYP2C19, CYP2D6, CYP2C9, VKORC1
Column: 41436_2020_Article_788.nxml--Single-gene_pharmacogenetic_test

Paper: PMC7332417
